Gene lists read by software from the paper's tables and supplementary files (Rummagene). Names were converted to human gene symbols, whatever the organism studied; row order is not kept.

Genes (16): PITX2 GTF2I CELSR2 CAMK2G SMG6 ABHD5 BAG3 NFAT5 FTO BPTF ABO CDKN1A E2F6 MAP3K7CL YPEL2 LPA
Column: 41467_2022_35323_MOESM4_ESM.xlsx-Supplementary_Data_4-Unnamed_11
Caption: of 258,943 controls, and cases of unclassified HF (n = 43,344), HFpEF (n = **1**)  Supplementary Data 1-19

Genes (11): PITX2 HSPB7 FTO CDKN1A LPA CELSR2 ATXN2 USP3 FRMD4B KLHL3 BAG3
Column: 41467_2022_35323_MOESM4_ESM.xlsx-Supplementary_Data_5-Unnamed_5
Caption: of 258,943 controls, and cases of unclassified HF (n = 43,344), HFpEF (n = **1**)  Supplementary Data 1-19

Genes (12): TMT1A BPTF PHACTR1 E2F6 BAG3 FTO CDKN1A NFIA PNMT MITF HSPB7 LPA
Column: 41467_2022_35323_MOESM4_ESM.xlsx-Supplementary_Data_6-Unnamed_2; 41467_2022_Article_35323.nxml--Closest_gene
Caption: of 258,943 controls, and cases of unclassified HF (n = 43,344), HFpEF (n = **1**)  Supplementary Data 1-19

Genes (81): DDI2 ETV7 ERBB2 PPP1R1B CEL STARD3 CELSR2 REXO4 UTP4 PNPLA1 SGSM2 CLEC18A CHTF8 SYPL2 GSTM4 BRPF3 BAG3 CYB561D1 CLCNKA ATXN7L2 DBH LRRC3C GSTM5 SYNPO2L GRK5 GREB1 OBP2B TSR1 SPEN CLCNKB RTN4RL1 GSDMA CCT8 CASP9 GSTM3 NQO1 FAM131C CLIP2 LTN1 SURF2 GRB7 GTF2IRD2 SRARP RBL2 SLC16A6 EPHA2 AGMAT MTAP SMG6 ZPBP2 NCF1 GPSM2 PLAU RPGRIP1L MYBPHL CPNE5 LPA SLC22A1 C17orf58 INPP5F USP54 GBGT1 RCC1L GSDMB SARDH AKNAD1 STKLD1 GTF2I ELAPOR1 SMYD4 USP16 MTCH1 ANO10 CHD9 ADAMTS13 EPS8L3 ZNF445 FBLIM1 RALGDS DPH1 CDKN1A
Column: 41467_2022_35323_MOESM4_ESM.xlsx-Supplementary_Data_13A-Unnamed_13
Caption: of 258,943 controls, and cases of unclassified HF (n = 43,344), HFpEF (n = **1**)  Supplementary Data 1-19

Genes (43): ATF1 FBLIM1 RBL2 ERBB2 SLC16A6 CELA1 RPGRIP1L SLC11A2 TMPRSS12 INPP5F CDKN1A CDK12 GRB7 MTAP PNPLA1 GSDMB LPA GREB1 GRK5 MTCH1 CPNE5 TBC1D7 FAM131C CLCNKB ZPBP2 STARD3 BAG3 ROCK2 DIP2B ETV7 CLCNKA SRARP LRRC3C CASP9 SLC22A1 SPEN BIN2 DDI2 GSDMA BRPF3 C17orf58 EPHA2 AGMAT
Column: 41467_2022_35323_MOESM4_ESM.xlsx-Supplementary_Data_13A-Unnamed_32
Caption: of 258,943 controls, and cases of unclassified HF (n = 43,344), HFpEF (n = **1**)  Supplementary Data 1-19

Genes (80): RPGRIP1L CHTF8 BRPF3 CEL NQO1 AKNAD1 MTAP MTCH1 SLC22A1 INPP5F DDI2 MYBPHL LPA CPNE5 REXO4 USP16 SARDH BAG3 LTN1 GSTM4 GREB1 SURF2 GSDMA CLCNKA CLCNKB SPEN GSTM3 ELAPOR1 GPSM2 ANO10 GBGT1 SLC16A6 SYPL2 NCF1 PLAU CLIP2 USP54 SGSM2 CELSR2 PPP1R1B ATXN7L2 SMYD4 STKLD1 STARD3 GTF2IRD2 PITX2 SRARP CHD9 DPH1 EPHA2 ETV7 RTN4RL1 C17orf58 CCT8 UTP4 GSDMB SMG6 EPS8L3 RALGDS CDKN1A OBP2B GRB7 ADAMTS13 ERBB2 CYB561D1 SYNPO2L RBL2 FBLIM1 GRK5 CLEC18A ZPBP2 PNPLA1 LRRC3C CASP9 GSTM5 ZNF445 GTF2I DBH FAM131C TSR1
Column: 41467_2022_35323_MOESM4_ESM.xlsx-Supplementary_Data_13B-Unnamed_13
Caption: of 258,943 controls, and cases of unclassified HF (n = 43,344), HFpEF (n = **1**)  Supplementary Data 1-19

Genes (37): EPHA2 INPP5F RPGRIP1L RBL2 AGMAT TMPRSS12 CELA1 ERBB2 MTCH1 SLC22A1 LRRC3C GREB1 SRARP BRPF3 ATF1 ZPBP2 FAM131C GSDMB DIP2B LPA DDI2 ROCK2 ETV7 CLCNKA TBC1D7 PNPLA1 GSDMA CDK12 FBLIM1 STARD3 GRB7 CASP9 BAG3 GRK5 MTAP CLCNKB BIN2
Column: 41467_2022_35323_MOESM4_ESM.xlsx-Supplementary_Data_13B-Unnamed_32
Caption: of 258,943 controls, and cases of unclassified HF (n = 43,344), HFpEF (n = **1**)  Supplementary Data 1-19

Genes (69): SGSM2 PSMD3 EPHA2 FBXL20 SYNPO2L MAP3K7CL GSDMA NFAT5 CDKN1A ATXN7L2 ZSWIM8 NBPF1 FAM149B1 RCC1L MED24 IRX3 ABO ORMDL3 SORT1 LPA NDST2 GSDMB POFUT4 CASTOR2 PNMT COG4 CSF3 TSR1 E2F6 CLCNKA ERBB2 ZPBP2 SMG6 TCAP GSTM4 NUDT13 PSRC1 RAB44 SLC22A3 ROCK2 INPP5F CFAP70 HSPB7 CLCNKB GTF2IRD2 SEC24C USP54 NOB1 BPTF GTF2IRD2B SPEN CLEC18A GTF2I RAD51C PGAP3 EXOSC6 STARD3 PPP1R1B CLEC18C MYOZ1 KPNA2 NQO1 GSTM3 FTO CELSR2 SYPL2 AGAP5 SRR SURF1
Column: 41467_2022_35323_MOESM4_ESM.xlsx-Supplementary_Data_14-Unnamed_1
Caption: of 258,943 controls, and cases of unclassified HF (n = 43,344), HFpEF (n = **1**)  Supplementary Data 1-19

Genes (39): LPA ROCK2 CLCNKA SPEN FTO STARD3 CERS5 GFOD1 SLC22A3 LIMA1 E2F6 RAB44 PNMT INPP5F PHACTR1 LARP4 FBXL20 SLC11A2 BPTF DIP2B MED24 ERBB2 CLCNKB ORMDL3 COX14 TBC1D7 CSF3 GSDMA KPNA2 IRX3 TCAP PGAP3 ATF1 IKZF3 CDKN1A HSPB7 EPHA2 PPP1R1B GSDMB
Column: 41467_2022_35323_MOESM4_ESM.xlsx-Supplementary_Data_14-Unnamed_8
Caption: of 258,943 controls, and cases of unclassified HF (n = 43,344), HFpEF (n = **1**)  Supplementary Data 1-19

Genes (19): PPP1R1B EPHA2 PROM1 CLCNKA HSPB7 ATF1 PNMT BPTF DIP2B PGAP3 CDKN2B TIAL1 COG4 ROCK2 LIMA1 NBPF1 KCTD20 CERS5 ATP13A2
Column: 41467_2022_35323_MOESM4_ESM.xlsx-Supplementary_Data_17-Unnamed_1
Caption: of 258,943 controls, and cases of unclassified HF (n = 43,344), HFpEF (n = **1**)  Supplementary Data 1-19

Paper: PMC9751124
